Paper: PMC10833649
Gene lists read by software from the paper's tables and supplementary files (Rummagene). Names were converted to human gene symbols, whatever the organism studied; row order is not kept.

Column: dlae008_supplementary_data.docx-1-Respondant
Genes (9): KRT9, KRT7, KRT14, KRT3, KRT5, KRT10, KRT1, KRT15, KRT4
